Paper: PMC6352710 (part 12 of 14)
Source: Rummagene, which extracts columns of genes from supplementary tables. Genes are given as human symbols even where the study used another organism, and not in the table's order.

Column: mmc8.xlsx-Data_S7_Curated_geneset_list-Unnamed_158
Genes (56): B3GNT6, RPL9, HEXA, CREB3L2, CCR1, MAPK8, NUF2, DYNC1I2, TAF11, SYN2, SOS1, ST8SIA2, HK2, OR14A16, AGT, TRPC3, SST, ENOPH1, NDUFS5, PAK5, OAS3, TUBB2B, RCC2, OR5D13, RPL32, UBE2E1, PTPRC, H2BC15, CXCL2, MIS18A, LAMB1, NUP58, CBL, RELA, MC4R, IL25, PPARG, NUP107, HGF, DHX38, SLC6A9, MED7, BRAF, EHD4, NT5C, SLC8A2, KCNN1, OR7D2, RSPO4, CCL25, MIS12, PTDSS2, RPS6KA3, ACTN3, GCGR, ICOS

Column: mmc8.xlsx-Data_S7_Curated_geneset_list-Unnamed_159
Genes (56): EHD2, CRHR2, IRAK4, MAD1L1, MMP7, KCNN2, OR2V2, NDUFS8, HEXB, MED1, LAMC1, RPL34, CANX, SOS2, ANAPC2, POLA1, SGPP1, SPARC, TAF12, MED20, OXER1, MC5R, LIN37, CENPM, MAPK11, AGTR1, ALLC, BDKRB1, SSTR1, NUP58, BCAT1, WNT8A, EIF3E, RAB5A, CXCL3, TNFSF15, POM121, AVPR1A, RPL10, PDGFA, OR5A2, GSK3A, DYNC1LI2, HK3, RAC1, SYT1, IKBKB, G6PC2, TRPC6, RIT2, H2BC14, SLC6A11, NDUFS2, POMGNT1, UBE2E2, CXCL6

Column: mmc8.xlsx-Data_S7_Curated_geneset_list-Unnamed_160
Genes (53): RPL35A, TAF13, CXCL9, SSTR2, P2RY10, PPP3CB, GRP, POLR1H, SEC61A1, MCM8, BDKRB2, NDUFB10, ZSCAN32, PLA2G2E, DOHH, XCL2, SERPIND1, QDPR, UBE2G1, PLA2G12A, HERC5, POLD1, ANAPC1, DNM2, LEP, SLC6A12, NUP153, HMOX1, PSMA1, AGTR2, AP2S1, PAK3, STT3A, CD36, POM121, DRD1, RAC2, PLA2G4B, NUP37, AVPR1B, SRC, CXCL11, PYGB, OR8D4, RIT1, EPO, OR2A4, RPL11, HRAS, MAPK9, KCNN3, FGF22, GCNT3

Column: mmc8.xlsx-Data_S7_Curated_geneset_list-Unnamed_161
Genes (53): DUSP3, PIP5K1B, WNT8B, RPL12, SAA1, PRKCB, BCAT2, RAF1, TECR, ANAPC4, HRG, GLRA2, OR5F1, PYGL, MAPK10, APLNR, NDUFB4, PDGFB, CENPO, CACNA1A, SSTR3, IL9R, IP6K2, SMURF2, EHD2, HMOX2, CXCL5, PPM1A, GRPR, ITK, ABLIM1, TBP, SLC7A1, HRH2, KIF2B, B3GNT5, DRD2, KCNN4, OR52K2, RPL37, POLD2, MLN, RPS6KA1, NDUFC1, RPN1, LPA, STX4, PSMA2, UBE2G2, PIK3R4, MAP3K11, RBM8A, GALNT18

Column: mmc8.xlsx-Data_S7_Curated_geneset_list-Unnamed_162
Genes (53): OR4D11, KCNQ1, DRD3, CACNA1B, MTNR1A, NR1D1, H2BC9, RPL37A, NDUFS3, TCEA1, STXBP3, CACNA2D2, GPR132, PLA2G5, NTN4, NUP153, OXTR, SH3KBP1, SSTR4, SMC3, B3GNT8, PDGFRA, PIP4K2B, HSPA5, MAPK13, PSMA3, UBE2H, SLC7A2, PIGO, POLE, WNT2, RPS6KA2, SLC29A2, CENPU, ADRA1D, XCL1, ZNF331, IL2RA, ECT2, CCL1, NDUFC2, OR5AP2, PIK3CA, PYGM, CXCL12, RAF1, DUSP4, LIMK1, RPL13, ACACA, MUC20, CXCL1, BCKDHA

Column: mmc8.xlsx-Data_S7_Curated_geneset_list-Unnamed_163
Genes (52): MTNR1B, EHD3, APOA1, ANXA1, VCAN, GLRA1, CTNNA2, PLA2G6, ADRA1B, CXCL13, RPL38, ELOC, MAGT1, SLC8A2, RDX, CENPL, KCNQ2, UBE2L3, CLOCK, PPP3CA, RPS6KA3, SYK, KIFC3, BCKDHB, NPFFR1, B3GNT9, NDUFV2, CACNB1, IL1A, MAML3, TMSB4X, CXCR5, LIMK2, S1PR1, TNF, OR52L1, PSMA4, MAP2K1, DRD5, HMGCL, PIK3CB, UBE2K, OR52M1, PRKCA, POLE2, NUP85, H3C15, SSTR5, RANBP2, DUSP6, UBA52, RPL15

Column: mmc8.xlsx-Data_S7_Curated_geneset_list-Unnamed_164
Genes (50): RGS18, OR2A5, ROBO1, AGT, PIK3CD, ZW10, BRS3, HPSE2, DAGLA, GNG12, FGF23, AP2M1, OR52B6, MAP2K2, AAMP, CACNB2, BCAR1, HTR3A, UBE2N, CXCR5, APP, HMGCR, ADRA1A, TBXA2R, ZNF416, HCRT, DSN1, APOA1, RPS6KB2, SHC1, PLA2G10, RPL17, PSMA5, NDUFS1, KCNQ3, NMB, GLP1R, DUSP7, MED11, MAN2A1, ELOB, TERF2IP, ALG10, SLC8A1, RPL39, HLA-A, PLA2G2F, NCOR1, LPAR1, SAT1

Column: mmc8.xlsx-Data_S7_Curated_geneset_list-Unnamed_165
Genes (54): HLA-B, KCNS1, NDUFB5, RPL41, NMBR, PIK3R1, GLP2R, RPL18, SLC8A3, SNF8, BUB3, ELOA, ALG2, MAP2K3, UBE2V2, EIF4H, PAK2, PF4, DAXX, CACNB3, LPL, HCRTR1, HMGCS1, HBEGF, TPR, BHMT, GPR68, ROCK2, IFNA5, B4GALNT1, WNT3, NDUFS4, SOS1, PAK1, H2BC17, ZNF446, OR8K5, XCL2, OR10A2, APOB, NCOR2, ATR, RPE, GRPR, GNPAT, PSMA6, EGR1, CENPT, ROBO2, SLC6A19, P2RY12, TF, RPS27A, S1PR3

Column: mmc8.xlsx-Data_S7_Curated_geneset_list-Unnamed_166
Genes (52): RASSF5, OR6C2, OR6B3, HCRTR2, PIK3R2, ZNF334, DGAT2, PSMA7, RAP1A, RPL18A, LPIN2, CRK, SKP1, BGN, TAC1, CACNB4, TNXB, UBE3A, HLA-C, CRHR1, B9D2, CDK5, MCCC2, EDN1, MAP2K6, UBR1, RPL36A, SRC, ERCC6L, ROCK1, MYL9, MAPK12, IFNA4, B4GALT4, AURKB, KCNS2, CD38, ABCB5, EIF3A, AGTR1, H2BC21, SMAD2, TPR, NPY, HMGCS2, QRFPR, TGFB1, BRS3, AKT3, NDUFB6, SLC9A1, MAN1A2

Column: mmc8.xlsx-Data_S7_Curated_geneset_list-Unnamed_167
Genes (52): RPL19, RPS6KA1, SDC1, PIN1, ZNF415, PSMB1, IFNA1, HLA-DMA, EIF3B, PSMF1, ADGRE2, WNT5A, PROK1, MUC3B, MAP2K7, VHL, PIK3R3, TGS1, XCL2, NDUFV1, GPR50, SLC9A2, H3C1, OR6C4, SPDL1, SMAD3, IFNA2, TGFB2, TSG101, EIF4A1, UBA52, VPS4B, FAS, B4GALT3, KCNS3, ALDH5A1, EDN2, SKP2, ACACB, TACR2, AQP8, MLST8, NPY1R, GADD45G, FGFRL1, EZR, AGTR2, OR51A7, PPP3CB, NDEL1, RHOA, RPLP0

Column: mmc8.xlsx-Data_S7_Curated_geneset_list-Unnamed_168
Genes (52): B4GALT2, SLC10A6, TAAR6, MCHR2, RPS6KA2, TGFB3, STAM2, H3C4, PROS1, EIF4A2, EDN3, P2RX4, TAC3, CYC1, RPLP1, IFNA2, OR51T1, SHMT1, SLC9A3, RAP1B, EIF3C, PSMB2, CALM1, HSD3B1, SST, HLA-DMB, PTAFR, TAC1, TNFRSF6B, NPY2R, PIK3R3, CDT1, NDUFB7, WNT6, KIF23, SMAD4, OR8S1, ITSN1, PLCG1, PRKCG, ZBTB16, BCAN, FGF20, MED24, APLNR, TLR2, PPP1CC, ZKSCAN7, MAOA, CRKL, B4GALT4, RPL21

Column: mmc8.xlsx-Data_S7_Curated_geneset_list-Unnamed_169
Genes (53): IFNA1, LGMN, NPY5R, SSTR1, NDUFS6, RPSA, RPS6KA3, EDNRA, RPL22, TACR2, PSMB3, LEFTY2, ZNF248, SLC35B2, DNAJC5, HECTD3, SDC2, CHMP2A, HLA-DOA, EIF4E, H3C3, PPP3CA, NUP54, P2RX5, CTNNB1, TIAM2, EIF3D, HSD3B2, SH3GL2, CDC42, MED12, TACR1, SLC9A5, HRH1, UBA52, OR6S1, OR51A4, RPL14, SRP9, SELENOI, MYL11, RPLP2, CASR, IFNA4, KNTC1, MDM2, RELB, SEH1L, JCHAIN, ECT2, ZWILCH, GPAA1, MEF2A

Column: mmc8.xlsx-Data_S7_Curated_geneset_list-Unnamed_170
Genes (56): CALM2, CALML6, ALG5, NELFA, PRSS2, THBS1, EIF4G1, HSD11B1, BORCS8-MEF2B, AGXT2, S1PR1, SRP14, RPS2, PSMB4, OR6F1, ERBB2, UBE2Z, ACHE, GIT1, ASB13, SSTR2, KISS1R, CACNA1H, SDC4, SHC1, DPM1, RRAS, PF4, MUC21, KIF18A, NTS, CCNA1, EDNRB, ACTN2, ZNF286A, TMEM184A, P2RX1, EIF3F, TAC3, DEGS1, PML, H3C6, RPL23A, NDUFB8, MAPKAPK5, IFNA5, SLC11A1, CXCR2, OR51A2, RPL23, CEP192, HRH2, TACR3, SLC6A18, HLA-DOB, CKAP5

Column: mmc8.xlsx-Data_S7_Curated_geneset_list-Unnamed_171
Genes (52): TOLLIP, MASP1, ACTN3, LMAN1, CALM3, NTSR1, RAC2, HLA-DPA1, DPM2, FGF18, ADAMTS5, MAPK12, HSD17B1, SMC1A, MYO6, NUP43, RPS3, SCN1B, GRK6, UBA52, MEF2C, MUC7, NDUFS5, CXCR1, TACR1, IFNA6, PSMD6, SLC5A5, GPR65, EIF3G, GLRB, SSTR3, SRP19, THPO, SLC12A1, LPAR1, XPO1, PSMB5, OR8A1, PLEKHG2, UBA5, CACNA1G, H3C11, ZNF287, C3, OR56B4, HTR1A, EIF4G2, RPL24, OR14K1, PLA2G4C, WRAP53

Column: mmc8.xlsx-Data_S7_Curated_geneset_list-Unnamed_172
Genes (51): HAUS2, SRP54, PSMB6, SPSB1, CDC7, SLC12A2, CACNA1I, SOS2, RELA, PSEN1, CHODL, S1PR3, HTR1B, IL9, HLA-DPB1, RAC3, H3C8, ELK1, OPRD1, GRIP2, OR51L1, RPS3A, CXCL2, C3AR1, PLPP1, SLCO4C1, PROZ, STK4, XAF1, EIF3H, ADCY4, IFNA7, TACR3, MEF2D, ZNF304, SSTR4, RABEP1, P2RX3, SMPD2, OR2W3, CDC6, HSD17B3, RPL26, NEFL, SCN2A, TIMP1, TRIM21, PELI2, XRCC4, PIK3R3, NDUFB9

Column: mmc8.xlsx-Data_S7_Curated_geneset_list-Unnamed_173
Genes (53): DGKE, ZNF490, OR5AS1, NSF, PPARG, CCL28, RPL14, HLA-DQA1, SLC12A4, PLPP2, OR2T3, MCFD2, MET, HTR1D, VPS45, IFNA8, CAMK4, RPS4X, CDC45, CCL2, PSMB7, CDCA8, PPM1B, HSD17B4, TBXA2R, TLN1, TRH, SLC6A8, EP300, STK36, SCN2B, AKT1, CYSLTR2, OPRK1, RPL27, EIF3I, CXCL3, TOMM5, GNA12, XRCC5, SSTR5, CDC20, SOS1, RNF34, AQP1, H3C12, SRP68, TAP1, PAK3, EDN1, TET2, KDR, PELI1

Column: mmc8.xlsx-Data_S7_Curated_geneset_list-Unnamed_174
Genes (53): TRHR, AKT2, SGSH, PF4V1, OR1B1, PPP2CA, EIF3J, SLC13A1, IL7R, TRH, HTR1E, PLPP3, HSPA8, FZD10, SRP72, SCN4A, KCNK4, SERPING1, GGTA1, SMS, RAF1, RAB11FIP3, TAP2, MAVS, PIGQ, NUF2, DGKD, H3C10, HLA-DQA2, LHCGR, C3, RPS4Y1, PRKACB, AKT1, CXCR4, RPL23, PSMB8, ZNF398, CCKAR, RPL30, ACADL, AQP2, CUL5, EDN2, CAMK2A, DCN, OR10R2, MYLK2, NDUFS2, OPRL1, SOS2, MSN, IFNA10

Column: mmc8.xlsx-Data_S7_Curated_geneset_list-Unnamed_175
Genes (55): EDN3, NUP37, GAN, BRS3, GRK6, NDST4, EIF2S2, OPRM1, TRHR, PPP2CB, AKT2, STAB2, SLC14A1, MAD1L1, HLA-DRB1, CXCL8, HSPG2, NLRC4, TP53, AQP3, PAK2, IFNA14, SLC38A1, SRM, EIF4A3, HSPB1, TBXA2R, DGAT1, CLTA, NUP133, KCNK9, RFT1, OR1J1, SCN5A, DPAGT1, ARSA, ZNF624, MYF5, UBA52, C3AR1, FZD5, SRPRA, C5, NPFF, HTR1F, H3C2, RPS5, F2, SRC, PPP1CA, OR2T29, TMSB4X, ELOC, RPL27A, PSMB9

Column: mmc8.xlsx-Data_S7_Curated_geneset_list-Unnamed_176
Genes (53): AQP4, OR10G7, SSR1, NDUFB4, MAPK3, SUOX, TRIM11, OR6V1, RPS6, SIGIRR, PTK2B, PRKCD, PTEN, C5AR1, MYL9, NELFE, F2RL1, TRPC3, BRAF, HTR2A, RPL28, H4C1, CDS2, CCK, CLTB, F2R, PIK3CA, SMG7, CAMK2B, ARSB, RPL14, HLA-DRB3, APOA1, PODXL2, EDNRA, GINS4, PDPK1, SCN7A, GCNT3, TRIO, ELOB, ZNF471, MYLK3, OXT, CENPQ, IFNA16, C5, IL12RB1, PSMB10, ADAMTSL1, SLC15A1, PTPRR, MYF6

Column: mmc8.xlsx-Data_S7_Curated_geneset_list-Unnamed_177
Genes (54): STAT3, LAMTOR3, IFNA17, TAAR1, ZNF492, VPS37B, RBM8A, RPL29, DPYSL3, H4C4, CUL3, PIK3R3, F2RL1, NDUFS3, RPL14, OR2A12, OXTR, OR10G4, GNG13, PSMC1, SCN8A, HLA-DRB5, HS3ST6, TRPC3, HRH1, RPS7, MYH9, ARHGAP35, RHOA, PIK3CB, BCL2, B3GNT7, DPY19L3, TPP2, MAPK1, CCKAR, APOA2, CLTC, C5AR1, CAMK2D, FCGR1A, PPP2R1A, MCM8, MTMR1, TRPC6, SLC15A2, EDNRB, SSR2, RPL23, AQP5, IL12B, HTR2B, STS, TAT

Column: mmc8.xlsx-Data_S7_Curated_geneset_list-Unnamed_178
Genes (48): EGFR, OR5M1, INPP4B, TDO2, APOB, SDCBP, RELA, IFNA21, ZNF317, P2RY1, PIGM, KIF2B, SI, RPL31, RAC1, MAN1A1, SEC11C, SSR3, TRPC6, NUP85, CHMP4C, CXCL9, ADAM17, TCF7L1, SLC16A1, MYH10, NDUFB5, PLCB2, SYN3, HTR2C, F2RL2, PSMC2, AQP6, CXCR4, TUBA4A, HLA-F, GADD45A, IL13, H4C6, CUL2, CCKBR, PPP2R1B, FSTL1, MAPK3, EOGT, OR2A1, RPS8, OPN1MW2

Column: mmc8.xlsx-Data_S7_Curated_geneset_list-Unnamed_179
Genes (50): QRFPR, GRK4, SOS1, MCHR2, PIK3CD, RPL23, TIAM1, MAP2K1, INS, CCNA2, RPL32, PSMC3, SDF2L1, OR56B4, MYH11, AQP7, RALGDS, SSR4, FCGR2B, PLCB3, NCALD, GFRA4, NGF, BCL2L1, CALML6, HTR4, PPP2R2A, OR1J1, KALRN, CXCR4, IFNB1, P2RY2, OR8U1, SYNJ1, HLA-G, ST3GAL1, ZNF529, TH, B4GALT6, CYC1, OR5M10, RPS9, MAN2A1, SLC17A1, ENPP7, NUP214, H4C12, CUL1, VTN, IL12RB2

Column: mmc8.xlsx-Data_S7_Curated_geneset_list-Unnamed_180
Genes (46): P2RY4, ACADM, F2RL3, ST3GAL2, PARD3, PROK1, NR4A1, PPP2R5A, AZU1, TRIM63, SPCS2, RPL34, PTCH1, MCHR2, MYL6, F2RL2, SYNJ2, OR4C16, H4C11, OR1B1, OR6M1, TRAF6, CUL5, MAP2K2, CAMKK1, RPS10, NCF1, HTR5A, TPH1, KCNK10, AQP9, SLC34A1, DDIT3, ADCY4, MYL11, CLTA, DEFB135, FCGR3A, IL11RA, ARSL, MCFD2, MAPK1, ZNF250, PSMC4, CCNA1, B4GALT5

Column: mmc8.xlsx-Data_S7_Curated_geneset_list-Unnamed_181
Genes (46): ABCC6, CLTB, SPHK1, PSMC5, ARSI, APP, IL12A, DEFB136, P2RY6, CASR, MITF, ELMO1, HRAS, RPS11, SMC3, MAP3K14, PPP2R5B, TRIO, SERPINE2, OR4C11, SPSB2, OR56B1, RAC2, HTR6, SERP1, RARA, GRK5, TPO, MCHR2, OR6X1, SLC18A1, ADGRE1, AAAS, MYO10, RNF182, MAP2K6, NTSR1, ARSF, MAPK8, PIGS, ST3GAL3, DGKI, GNG2, H4C3, ACTN2, RPL35A

Column: mmc8.xlsx-Data_S7_Curated_geneset_list-Unnamed_182
Genes (48): RPL37, ATP9B, CLTC, EIF2AK2, TSHB, KDR, SLC38A2, RARG, FBLN7, CHRNA6, MYOD1, H4C8, MGAT1, IRF1, SGPL1, DEFB134, SHC2, AKT1, GALR3, MUC16, OR8G5, EGFR, PPP2R5C, ASAP1, NLRP1, KISS1R, ELL, P2RY11, RPS12, UBA52, CTNNA3, HTR7, OR6B2, B4GALNT2, PSMC6, HSPA5, TSC2, SOCS1, NMBR, SLC18A2, ACER2, VAV1, TAOK1, LPAR2, OR4S2, CENPL, SEMA4A, WASL

Column: mmc8.xlsx-Data_S7_Curated_geneset_list-Unnamed_183
Genes (47): HDAC1, IRF2, OPN4, PIGL, SEH1L, GALR3, MYOG, RPL37A, MGAT2, IDH1, VCL, SLC27A1, FOS, TST, RBL1, CHRFAM7A, DAGLA, HEBP1, PPBP, ZW10, TNFRSF1B, OR12D3, MTMR3, CHRM5, SEC31A, RPS6KA1, H4C2, AKT2, ABO, RPS13, GSK3B, CHRNA9, PDGFA, TAAR9, PRL, FGFBP1, SLC20A1, RGS8, NTRK1, ROBO3, PPP2R5D, ICAM1, OR52K1, IAPP, CBLB, OR4C6, PSMD1

Column: mmc8.xlsx-Data_S7_Curated_geneset_list-Unnamed_184
Genes (45): RAE1, RGS20, SLC9A4, OSTC, IRF3, NCAM1, GRK4, F2, LAMA1, RPS14, FGF22, ICAM2, LPAR6, PRKACB, RAC3, UBA1, PRLR, H4C5, YWHAB, LIPH, OR5M9, OR52I1, SLC20A2, GNG8, EPN1, IDI1, PPP2R5E, TNR, NPFF, MTMR2, ZNF350, RPS6KA2, UBOX5, RPL38, HDAC2, MGAT3, PRLH, CDC23, BUB3, VEGFA, PSMD2, PIGB, HCAR2, OR5D14, IFNA17

Column: mmc8.xlsx-Data_S7_Curated_geneset_list-Unnamed_185
Genes (48): S1PR4, RNMT, ICAM3, GPR68, GNA14, P2RY4, APOC2, MIS18BP1, PARD3, TBPL1, PICK1, OR51D1, SLC2A1, FFAR4, VEGFB, PDGFB, UBA7, IRF7, OR5L1, KNL1, RPL39, PIAS3, MIP, CDC16, SEC24C, KLRK1, AURKB, NCK1, MAN1B1, OR5B17, RPS15, H4C13, TNFRSF1A, TGIF2, AGMAT, MYLK2, F2R, BSPH1, PRKCA, GALR2, SH3GL2, CERS5, EGF, GAL, MGAT5, B2M, RPS6KA3, SLCO2A1

Column: mmc8.xlsx-Data_S7_Curated_geneset_list-Unnamed_186
Genes (48): KIFAP3, HERC2, IFNA21, OR1L8, NEO1, APOC3, RPS15A, AKAP5, SLCO1A2, PSMF1, UBA52, SSH3, CEMIP, EDEM1, P2RY6, SLC2A2, UBE2A, NLK, RPL41, RXFP4, ABCC1, LAMA3, NKX3-1, RNGTT, PRKCB, OR52A5, MPI, RORA, ICAM4, ITGA2, OR5D18, RXFP3, PSMD3, CCK, RPS27A, RGS11, FUT7, F2RL1, QRFPR, INHBE, MTMR6, SIAH1, HJURP, PSMB8, H4C14, GRK5, HTT, VEGFC

Column: mmc8.xlsx-Data_S7_Curated_geneset_list-Unnamed_187
Genes (45): BTRC, MYO5B, PIK3CG, KIF23, SLC2A3, GABBR2, PROK1, RPL22, UBA52, RPL36A, TNFRSF18, RGS9, MCM10, CACNA2D3, F2RL2, CCKAR, PSMD4, IKBKB, MTMR7, MLEC, OR5AS1, VWF, TRIM32, SLC22A1, BANF1, NUP107, QRFP, TNXB, S1PR1, POLR1B, POFUT2, S100A12, ARSH, RORB, SIAH2, OR51B6, RPS16, ITGA2B, PDGFRA, UBE2B, NEUROD1, SLC25A2, OR10Q1, PPP1CA, ITGA3

Column: mmc8.xlsx-Data_S7_Curated_geneset_list-Unnamed_188
Genes (45): IFNA6, OR51M1, DAGLA, H4C15, RPLP0, RPS17, FOXO1, ALG11, SEC24D, RORC, CCKBR, SHH, KNTC1, VAV1, APP, OR8U1, MAPK3, OR1N2, PRKCG, ITGA3, POLR3GL, LAMA2, BBOX1, NKX2-2, UBE3B, OR8K5, PELI2, ATP1A1, SLC22A3, PRKACA, S100B, APOE, APC2, SLC2A4, ALG10B, AP1S2, PSMD5, GALR2, PIK3R1, MTMR4, MCHR2, P2RY11, ITGAL, PDYN, UBE2D1

Column: mmc8.xlsx-Data_S7_Curated_geneset_list-Unnamed_189
Genes (46): RPLP1, ITGA2B, CCR3, ITGA5, OR1N1, ITGAV, VAPB, PRKACB, RPS27A, VAV3, OR51Q1, NKX6-1, SOCS3, LPAR1, HCAR3, LSM10, IHH, SLIT1, PELI1, XPO1, NUP107, FOXO3, ARHGAP35, YWHAZ, GFPT2, SLC22A2, OR5T2, RPS18, SAA1, PRIM1, YWHAB, ITGA6, LIPG, MRI1, GXYLT2, CKAP5, UBE2D2, F2RL3, GHRL, CASR, MAPK1, ACADS, ATP1A2, AP1M1, SLC2A5, OR4C16

Column: mmc8.xlsx-Data_S7_Curated_geneset_list-Unnamed_190
Genes (44): OR8J1, PSMD7, OR8H1, SLIT3, CREBBP, RPS19, UBE2D3, GPT2, TNFRSF12A, BTRC, PAK1, CD44, SLC5A1, PRIM2, GNG12, RPLP2, ATP1A3, S1PR3, SLC22A4, GINS1, ST8SIA1, OR4C11, LYN, H2BC12, PENK, ITGB1, INPPL1, VAPA, KISS1R, PTAFR, RAP1GAP2, CFB, LPAR2, OR51I1, KLHL13, NODAL, INSRR, ITGAL, CXCL8, NUP37, CALM1, ITGA2, RXRA, YWHAE

Column: mmc8.xlsx-Data_S7_Curated_geneset_list-Unnamed_191
Genes (43): KCNQ5, SOS1, UBA3, OR51I2, PTPN1, MAPKAPK3, ACADVL, CCNH, TAB2, POFUT4, NRAS, IFNA7, OR4S2, COL4A6, PIK3R2, NHP2, SRC, ITGAM, ITGB2, TPTE2, NUP85, UBE2E1, RPS20, CXCR1, OR51V1, OR8K3, PRKACG, SRSF9, ATP12A, MAPK12, PSMD8, KMO, RXRB, PSMD6, ARPC2, RXFP2, PF4, GPR65, GPR55, RPS2, CALM2, SLC22A5, PGLYRP1

Column: mmc8.xlsx-Data_S7_Curated_geneset_list-Unnamed_192
Genes (44): PRKACA, CCR4, SLC9A1, OR8J1, ITGAV, SOS2, RNMT, MAPKAP1, PIK3R3, ITGB5, RPS3, KCNK13, PDGFRB, UBE2M, GCNT4, NOD2, LAMC2, CRK, RXRG, S1PR2, CALM3, PCYT1B, NRCAM, CCNT1, GALNTL6, ALDH4A1, NUP214, S1PR5, RPS21, OR1S2, PTPN2, CXCR2, UBE2E2, OR4C6, OR52D1, ITGA1, ATP1A4, SLC2A11, PSMD9, NUP205, CDC6, ARF1, FGF19, EDNRA

Column: mmc8.xlsx-Data_S7_Curated_geneset_list-Unnamed_193
Genes (44): ATP1B1, OR52H1, SMURF2, NRTN, MMP2, RPS3A, PSMD10, ITGB7, RPS23, HTR1D, OR1S1, SLC27A1, RAC1, UBE2G1, PIK3CA, CALM1, CXCL10, CDC20, CBS, OR5D14, PMCH, AAAS, TPR, GALNT11, CEP72, ITGAX, ACTN4, SPTA1, PANX2, DGKE, CDC25B, SOST, PTPN6, IFIH1, RNGTT, FLNB, CCNT2, GNG8, MTX1, SLC25A1, OR8U3, IFNA8, LRSAM1, PGS1

Column: mmc8.xlsx-Data_S7_Curated_geneset_list-Unnamed_194
Genes (43): CRKL, PSMD11, RPN2, PNOC, CALU, ARF3, RAF1, KYAT1, BRCA2, OR9Q1, SPTAN1, PSME4, ITGB1, GABBR2, ATP1B2, CALR, RPS4X, OR52N4, KAT2B, P2RY1, OR5M3, SPSB4, SLC35A2, ITK, NTN3, CTDP1, SLC17A7, TALDO1, UBE2G2, NUP133, PAFAH1B1, MUC2, SOS1, INSL3, PIK3CB, OR5L1, DGKD, SKI, RBSN, CCR5, GAL3ST1, CALM2, RPS24

Column: mmc8.xlsx-Data_S7_Curated_geneset_list-Unnamed_195
Genes (43): OR5M8, CDK5RAP2, RANBP2, COL4A1, RPS4Y1, MAPK1, UBE2H, TKT, MBD2, RPS25, SEMA5A, OR52N5, ITPR2, OR5D18, MAP3K13, CCDC126, NUP210, P2RY13, GJD2, MAP2K4, PSMD12, NPFF, ITGB2, OR8U3, ACAT1, RGS6, SLC30A1, CD247, SKIL, ATP1B3, SPTLC2, FURIN, PIK3CD, HTR1B, PIK3R3, SEH1L, MUC4, IFNA10, KISS1, SPTB, CALM3, KYNU, UBE2L6

Column: mmc8.xlsx-Data_S7_Curated_geneset_list-Unnamed_196
Genes (43): H3C7, KNG1, OR5AS1, PRKAR2B, MUC5AC, ITGB3, LPIN2, LBR, FXYD2, PSMD13, FUOM, ZFP69B, CARD9, SHC2, PLA2G2D, MMP1, P2RY14, RPS26, CANX, ASB16, ITPR3, OR52N2, OR5AR1, DGKE, PHLPP1, GSN, CCR6, SLC30A2, TPI1, P2RX7, HCN3, CCK, CAMK4, CD4, SLC25A21, RELA, PCSK6, NOD2, OR9Q2, POMC, RPS5, UBE2L3, SPTBN1

Column: mmc8.xlsx-Data_S7_Curated_geneset_list-Unnamed_197
Genes (41): H2BC11, OR8K5, ZNF649, CGB5, APH1B, ATP2A1, DHDDS, LCAT, NPSR1, RPS6, SLC30A3, OR8B12, UBE2Q2, PTDSS1, ARF1, BRAF, ITPK1, DEFB131A, PSME1, RNASEL, HYAL2, PAK1, CD8B, RAE1, CDC42, FBXW11, RAB3A, UBE2N, TPR, OR52E6, IFNA13, SPTBN2, HTR1E, EGFR, CCKAR, RPS27, COL6A6, DGKD, MUC6, PPBP, CPAP

Column: mmc8.xlsx-Data_S7_Curated_geneset_list-Unnamed_198
Genes (40): COL4A2, OR5T2, KIF2A, NMT2, RAF1, CCR7, PSME2, SMARCD3, FIG4, CENPN, PAK2, OR10G8, TAF1C, AVP, SRC, ITPR2, FMOD, CTSG, RPS27A, RPS7, GRHPR, MYLK3, OR52E8, GXYLT2, RASGRP1, ACTN1, UBE2V2, LHB, ATP2A2, MUC7, NUP37, CCKBR, EGF, LDLR, RPL14, ADAMTS7, UBR2, CASP2, OR8K3, TRIP12

Column: mmc8.xlsx-Data_S7_Curated_geneset_list-Unnamed_199
Genes (40): RPS8, KIF3C, OR8K1, SPC25, CD28, UBE4A, FYN, SSH1, OR8H1, GALNT5, NEUROG3, SLC39A7, TAF1B, CGB8, AVPR1A, LPGAT1, RCC2, RPS28, NOD2, UBE3A, LHB, LHCGR, CACNA2D1, RPL10A, ACTN2, SP1, ITPR3, CASP3, ICOSLG, OR10G9, IFNA14, CNTN2, RPL23, OR52E4, ADAMTS1, ATP2A3, MMP9, KALRN, P2RY2, RASGRF1

Column: mmc8.xlsx-Data_S7_Curated_geneset_list-Unnamed_200
Genes (37): PMM2, TAF1A, NUP155, FBXO44, COL25A1, TLN1, NCKAP1L, LIN37, VHL, OR6T1, F2RL3, OBSCN, ATP2B2, LIPC, CACNB1, CCR8, PSMF1, OR10S1, OR56A3, KIF5A, CCL3L3, UBR4, RPS29, TBL1X, OR8K3, NUP85, MAP2K4, JAK2, PAX6, MLH1, PIK3CG, ATP5F1A, TAOK1, RPS9, AVPR1B, HTR1A, RASGRF2

Column: mmc8.xlsx-Data_S7_Curated_geneset_list-Unnamed_201
Genes (37): DGKI, CCNH, GZMA, NUP93, PSMF1, NUP155, COL4A4, CASP9, OR8J1, OR10S1, MC1R, TRIO, RRAS, PIK3R1, KCNMB1, PPY, CACNG8, LIPE, ZBTB16, POLD4, SHC1, KIF5B, OR6T1, RPS10, TEX12, ATP2B3, CDON, ACO2, TBX5, CXCL10, IFNA16, PSMD6, SRF, SLC8B1, SEC61G, OR10A6, MUC13

Column: mmc8.xlsx-Data_S7_Curated_geneset_list-Unnamed_202
Genes (38): CACNB2, FUT1, NUP58, HECTD3, OR4D5, ZNF354A, SPI1, MED31, NUP214, OR1K1, RPS11, OR8U3, UBA52, AKT1S1, OR4X1, CD9, RAD21, GNB4, AVPR2, MC2R, NUP88, NUP188, CCNT1, KIF2A, IL26, EDNRB, NUP93, FURIN, FADS1, APOA5, NPEPPS, TRPC3, PIK3R2, ARAF, PSMA1, KIR2DL1, LPAR2, MAP3K7

Column: mmc8.xlsx-Data_S7_Curated_geneset_list-Unnamed_203
Genes (36): LINGO1, TRPC4, TEAD1, BTK, OPN4, KIR2DL2, IKBKB, OR4D5, DZIP3, ATP5F1B, CCNT2, ATP4A, MC3R, PSMA2, GNG8, OR5D13, GNG12, NUP58, UGP2, MED11, CHRM1, SOS2, SLC44A4, KIF3C, CCL23, OR5M3, RANBP2, FOS, PCK1, ASB13, SLC5A7, POM121, RPS12, CXCL16, OR6Q1, CHST4

Column: mmc8.xlsx-Data_S7_Curated_geneset_list-Unnamed_204
Genes (38): EIF4H, RANGAP1, HCN2, OR9I1, MRAS, CD36, UBA5, MDM2, GALNT14, MC4R, OR2A2, LTB4R2, RIGI, TEAD4, NUP153, ELMO1, AAAS, NUP37, GNG8, LPA, ANGPTL4, UBE3C, OR5M8, KIR2DL3, OR5D16, CACNB3, TRPC5, KIF5A, CHRNA10, GALNT9, IL10, RPS13, TLR1, IRS2, ABI3BP, CTDP1, PSMA3, ATP4B

Column: mmc8.xlsx-Data_S7_Curated_geneset_list-Unnamed_205
Genes (38): MC5R, OR5W2, CACNB4, PSMA4, PSMD6, PAM16, ITGA6, KIF5B, RPS6KA1, LPL, SPSB1, ST6GALNAC2, TEAD3, CHRM2, B3GNT4, TLR2, GNA14, EDA2R, EIF3A, BCAR1, F11, RIPK2, OR5AR1, RB1, TRPC6, CCL28, RPS14, SKP1, SLC67A1, MKRN1, SPTBN5, SLC2A10, OR9Q1, ARNT2, SRSF11, OR8H2, KIR2DL4, DCAF1

Column: mmc8.xlsx-Data_S7_Curated_geneset_list-Unnamed_206
Genes (37): NR2F1, EVL, CHUK, NUP62, CHPF, ST8SIA3, KEAP1, TLR3, CXCL9, NMUR2, GTF3C5, ITGAV, IL10RA, RPS6KA2, OR9Q2, SLC7A5, OR8B12, PSMA5, ALG3, APOH, CDK1, KLKB1, OR8H3, SOS1, POM121, ATP6V0A4, LRP2, GNA14, OR8H2, DIAPH2, RPS15, HDAC3, EIF3B, CHRM4, KIR2DS1, RBBP4, RNF34

Column: mmc8.xlsx-Data_S7_Curated_geneset_list-Unnamed_207
Genes (35): ITGA2, CD63, RPS15A, NUP85, TLR4, GTF3C4, RPS6KA3, CUL5, RPL26L1, GALNT8, OR10G8, ITGB1, CUL7, PYY, KIR2DS2, MLN, IL10RB, CHRM3, MED15, PSMA6, OR10G9, SLC38A1, SLC15A3, SP100, CACNG1, LSS, SQSTM1, RBL1, TFDP1, NUP153, OR8H3, EIF3C, OR1S2, KNG1, LY96

Column: mmc8.xlsx-Data_S7_Curated_geneset_list-Unnamed_208
Genes (34): PFN1, OR1S1, KIR3DL1, AKT3, BMAL1, TLR5, WDR1, RRAS, KIF4A, ATP6V1D, OR10G9, EIF3D, PSMA7, RPS16, TGIF1, LTB4R2, EPOR, CALM1, OR5T3, OR5T1, MTNR1A, GTF3C3, PRKCB, SLC14A2, RBL2, KLC1, CALR, ITGA1, ACKR3, PSMD6, FGD3, RBX1, STAT1, SAR1B

Column: mmc8.xlsx-Data_S7_Curated_geneset_list-Unnamed_209
Genes (32): KALRN, PIGP, TAAR8, POLR1C, C1QA, PFN2, RHCG, MTNR1B, RAF1, PJA2, PSMB1, GAN, CDC42, CYSLTR2, OR5T1, TIAM2, ST3GAL6, EIF3F, IL11, THRA, PANX1, OR10S1, KIF11, ARSA, STAT2, CCND1, OR10Q1, NUP214, OR5T3, SEH1L, RPS17, KIR3DL2

Column: mmc8.xlsx-Data_S7_Curated_geneset_list-Unnamed_210
Genes (33): TRIM11, OR8K1, STAT3, ATP6V1H, ARSB, OR5B17, OR6T1, GCNT4, SLC4A9, EGLN2, KLRC1, PRKCA, CNR2, CDC20, THRB, DHX38, EIF3G, PTAFR, IL3RA, DEFB105A, TNFAIP3, NMB, RFC2, MGAT1, KIFC1, SLC1A1, PITPNA, ARHGEF1, PIK3CA, OR5T2, PSMB2, RPS18, CALM2

Column: mmc8.xlsx-Data_S7_Curated_geneset_list-Unnamed_211
Genes (34): GALNT12, PKLR, KIF22, PSMB3, CANX, PTGDR, EIF3H, STAT5A, RBM8A, STS, OR5A2, RPS19, C1QB, SLC26A4, NR2E1, RFC3, ATP5MC1, SLC1A2, IL3, KLRD1, NMBR, CNR1, OR4D5, TNF, PIK3CB, OR56A4, OR5M9, DAPK3, TYROBP, ARHGEF2, DEFB106A, CDC27, CALM3, SLC41A2

Column: mmc8.xlsx-Data_S7_Curated_geneset_list-Unnamed_212
Genes (31): PIK3CD, EIF3I, NPY, PIGT, PLCG1, CUL3, KLC1, C1QC, PSMB4, RPS20, OR9G1, STAT5B, OR5B21, PTGER1, DEFB107A, CDC34, RFC4, KRAS, ARSL, C1GALT1C1, OR6Q1, SLC1A3, SLC9A7, OR5A1, AAAS, RPS6KA5, PAK2, IL2RG, ATP8A2, EGLN3, CYSLTR1

Column: mmc8.xlsx-Data_S7_Curated_geneset_list-Unnamed_213
Genes (32): KIF11, RHOA, MAPKAPK2, EIF3J, CALCR, C1S, ARSF, PTGER2, DEFB108B, RPS21, SLC1A6, RBX1, SYK, SEH1L, PSMB5, MKNK1, OR4D6, NPY1R, RAE1, DAPK1, OR9I1, DAG1, PLIN1, RFC5, ARHGEF1, CUL2, OR56A1, GNG13, VASP, OR5AK2, GALNT7, EGFR

Column: mmc8.xlsx-Data_S7_Curated_geneset_list-Unnamed_214
Genes (31): EIF2B4, RHOB, PLA2G3, ADAMTS13, SLC1A7, ME1, OR8H1, NPY2R, PFDN1, C2, CUL1, PSMB6, IL2RB, SLC7A3, DEFB110, MYLK3, ATP8B1, EZR, ARHGEF6, PIAS1, CHST9, GNRHR, PLXNA1, OR4D11, PTGER3, ADAM17, OR5B2, RPS23, RPA1, OR9Q1, KIF22

Column: mmc8.xlsx-Data_S7_Curated_geneset_list-Unnamed_215
Genes (30): RPS24, PTGER4, ST8SIA3, SLC35B4, GABBR2, ASAH1, ATP6V1A, MAGED1, PLXNA2, MAP3K7, YWHAB, C3, NPY5R, FGF20, PFDN2, OR51F1, TRIM63, SLC25A11, PIK3CG, DEFB112, PSMB7, OPN5, KRAS, EIF2B3, PRKCG, RPA2, OR5B12, OR9Q2, L1CAM, CCR1

Column: mmc8.xlsx-Data_S7_Curated_geneset_list-Unnamed_216
Genes (31): DEFB113, OR5AN1, FGD2, PSMB8, ACHE, RPA3, PFDN4, TAAR5, PIK3R1, OR1S2, RPS25, UBA52, PEDS1-UBE2V1, PLXNB1, SPSB2, CACNA1S, EIF2B2, RHOG, TEC, XCL2, PTPN7, OR10G8, HSP90B1, NTS, SLC6A1, SLC43A1, ABCB1, RAE1, ARHGEF11, PIGV, PTGFR

Column: mmc8.xlsx-Data_S7_Curated_geneset_list-Unnamed_217
Genes (31): LCK, SLC22A16, DEFB114, SOCS1, TPR, PTGIR, OR1S1, LAMP2, RELA, RPS27, NDST2, CACNB1, CALML6, ST8SIA5, NTSR1, PIK3R2, EIF2B5, PSMB9, IFNGR2, DAGLB, SLC6A3, PLXNB3, OR4D9, RPS26, ATP6V1B1, RAPGEF2, ARHGEF17, LPAR2, MTM1, TRAF2, PFDN5

Column: mmc8.xlsx-Data_S7_Curated_geneset_list-Unnamed_218
Genes (30): SLC4A4, OR10Q1, ATP6V1B2, CHST1, PSMB10, CACNB2, EGF, VIPR2, CXCL16, APPL1, GPRC6A, OPRD1, OR10V1, OR52N1, LCP2, LCK, DEFB115, RPS27A, HSPA1L, CBLB, RPS27, MTTP, SLC6A11, PGM3, CDK1, EIF2S2, TRAF3, TREM2, DDOST, TRAF6

Column: mmc8.xlsx-Data_S7_Curated_geneset_list-Unnamed_219
Genes (29): LNPEP, SLC5A6, TRAF6, FGD1, VIPR1, RPS27A, DEFB116, LMAN1, LCP2, RPL14, CACNB3, CCL1, RRM2, MMUT, SLC6A12, UBE2D1, OR6X1, OR5M8, PIGA, ATP6V0C, OR5B17, CACNA1A, FH, CDC23, OPRK1, PSMC1, PPARA, HRH4, SLC25A12

Column: mmc8.xlsx-Data_S7_Curated_geneset_list-Unnamed_220
Genes (29): C4A, CLIP1, ATP6V1C1, VEGFA, ARHGEF9, TYK2, GPR156, PPARG, OR6M1, UBE2D3, THBS1, OPRL1, PSMC2, DEFB119, SEC11C, OR5M3, OR5A2, SLC7A7, LYN, TNFRSF10A, SLC18A2, HYAL2, HSPA1B, MVD, RPS28, RXFP1, PIGC, CACNB4, CDC16

Column: mmc8.xlsx-Data_S7_Curated_geneset_list-Unnamed_221
Genes (29): IFNG, DEFB121, PARP16, SLC18A3, MED1, SLC7A6, HERC2, NPS, TAAR2, PIGF, UBA52, MVK, OPRM1, OR5A1, PSMC3, PLCB1, ARRB1, HSP90AA1, OR5M11, RPS29, RPL23, SEC13, C4BPA, ATP6V1E1, MDM2, B4GALT4, OR10G4, RAC2, ST8SIA4

Column: mmc8.xlsx-Data_S7_Curated_geneset_list-Unnamed_222
Genes (29): PIGH, MYH14, IFNGR1, OR5K2, ACLY, MED18, OPN1LW, ARHGEF12, FOXO4, ATP6V0B, EIF5B, DEFB123, C4BPB, SLC13A2, OR4D6, OR10G7, NR1H2, PSMC4, ARRB2, HSPA2, VEGFC, GRM4, OXT, B4GALT3, ST6GALNAC6, UBA7, CENPK, SLC22A2, BTRC

Column: mmc8.xlsx-Data_S7_Curated_geneset_list-Unnamed_223
Genes (28): OR51B4, CACNA1D, UBE3B, NUP54, OR4D11, VDR, MED9, C5, MAFG, RGR, DEFB124, TNFRSF10D, PLAUR, NEU1, ARHGEF18, MRC1, SLC16A3, VEGFB, PSMC5, B4GALT1, B4GALT2, SNAP25, SPCS2, OXTR, OR8B3, GRM5, SEMA6D, UBE2E1

Column: mmc8.xlsx-Data_S7_Curated_geneset_list-Unnamed_224
Genes (28): PLXNA3, PIK3R5, OPN5, FBP2, PSMC6, OR8A1, RHO, ATP6V1G2, ZFP37, TRIM37, NEU2, GRM2, MAG, DEFA1B, P2RY1, ALG9, OR13D1, DEFB125, CACNA1E, IFNB1, DHFR, SLC6A5, BRAF, ST8SIA2, PMM1, WNT5B, UBE2N, SOCS3

Column: mmc8.xlsx-Data_S7_Curated_geneset_list-Unnamed_225
Genes (27): RAC3, NCK2, NFYA, KISS1R, FGD2, SUMO1, CCND1, NCF2, STX1A, PSMD1, TNFRSF11A, KLHL13, SLC28A2, ATP7A, MMP1, GYG2, OR6C1, ZNF2, PMM2, P2RY2, DEFB4B, MED29, OR52A5, GAL3ST1, DEFB128, OR52A1, RLN2

Column: mmc8.xlsx-Data_S7_Curated_geneset_list-Unnamed_226
Genes (27): NCF4, OPN1SW, DPM3, UGGT1, OR4N2, STX3, P2RY4, ZNF3, LPAR3, MPL, TRAF4, SLCO1C1, ANAPC1, TNFRSF10B, VAV1, UBA3, SLC28A1, SEMA7A, GRM3, NFYB, ENAH, PSMD2, DAGLB, DEFB130A, CACNA1B, MGAM, OR51M1

Column: mmc8.xlsx-Data_S7_Curated_geneset_list-Unnamed_227
Genes (27): BDKRB1, NCK1, SLC24A1, STX4, HSPA1A, P2RY6, NPAS2, C6, KNL1, SCN3B, ZNF10, IFNAR1, HS6ST2, OR4D9, GRM8, FPR1, VCAM1, CNTNAP1, GPRC6A, OR4K2, MUC2, CDC26, GORASP1, BCL2, UBE2M, ATP7B, FBXW5

Column: mmc8.xlsx-Data_S7_Curated_geneset_list-Unnamed_228
Genes (28): PLA2G12B, UNC5C, FGD1, NEDD4, YES1, NRF1, TOMM7, PDGFA, MYB, P2RY11, BDKRB2, STX5, TNFRSF10C, GNG2, TXN, PELI3, FPR2, NUDT14, PRKCQ, G6PC3, OR4K13, SLC16A7, CHRNG, UPF3B, OR51B6, PSMD3, LRSAM1, ZNF12

Column: mmc8.xlsx-Data_S7_Curated_geneset_list-Unnamed_229
Genes (27): NFKBIA, IFNAR2, FPR3, YWHAB, MAPK1, CACNA1C, STXBP1, B3GNT7, PSMD4, MTOR, SLC33A1, ZNF14, SAA1, MUC1, SLC38A2, PIGG, SERPINC1, OCRL, NUMB, UPF3A, OR4K17, CHRNE, SPSB4, FGF22, DHH, OR4D10, ARHGEF9

Column: mmc8.xlsx-Data_S7_Curated_geneset_list-Unnamed_230
Genes (28): SLC6A20, PLCB1, OPN3, G6PC3, YWHAZ, C7, CCL2, IL1RAP, CENPH, ZNF708, ST8SIA6, OR5AN1, UBE2L6, B4GALT6, MAPK3, OSBP, ABCC8, GRM6, RICTOR, HEBP1, NFE2, PSMD5, NRP2, OR4N5, NFKBIB, DUSP8, PDGFB, PIGX

Column: mmc8.xlsx-Data_S7_Curated_geneset_list-Unnamed_231
Genes (27): NUP107, NFKBIE, CHRND, IL1B, NRP1, ASB16, C8A, FYB1, SLC38A4, ARHGEF12, NTSR2, OR4F17, OXCT1, MAPK11, ATP1B1, PRLH, TRIM25, CACNA1F, SLC38A5, OR11G2, VAMP1, ZNF17, VCP, B4GALT5, CCL3, BCL2L1, SEC61A2

Column: mmc8.xlsx-Data_S7_Curated_geneset_list-Unnamed_232
Genes (27): IL1R2, OR51G2, ARHGEF18, P4HB, PSMD7, AMHR2, CCL3L1, OR5AU1, UBE2Q2, MAP2K1, SKP1, CACNA1S, SIRT2, SLC22A6, FBXW7, NRAS, CDK5R1, ATP1B2, NDST3, PDGFRA, HRH3, AVP, FSHB, VAMP2, GAL, ZNF18, FYN
